Paper: PMC6544406
Source: Rummagene, which extracts columns of genes from supplementary tables. Genes are given as human symbols even where the study used another organism, and not in the table's order.

Column: oncotarget-10-3491-s004.docx-0-Unnamed_1
Caption: (27 genes, p=9.21E-06); Chr19p13 (20 genes, p=4.15E-05) and Chr1p36 (15 genes, p=5.63E-04). (Figure 5A; **Supplementary Table 3**)
Genes (75): ACTN4, ADAMTS10, ALDH16A1, AMT, AP2A1, ARF4, ARHGEF16, ASF1B, ATP13A1, AURKAIP1, BCL3, BRSK1, CC2D1A, CCDC106, CISH, CLCN6, DDI2, DDX39A, DENND1C, DFFA, DMAC2, EIF3G, FBXO6, FCHO1, FZR1, GALE, GMPPB, GNAI2, HNRNPM, HNRNPUL1, HOOK2, HSPG2, IER2, IGLON5, KCNJ14, LENG8, LRRC47, MYH14, MYO9B, MZF1, NISCH, NOC2L, OLFM2, PAFAH1B3, PBRM1, PIK3CD, PIK3R2, PRKCZ, PRKD2, PRPF31, PSMC4, PTPN23, PTPRS, RER1, RUNX3, SCAP, SETD2, SFMBT1, SHKBP1, STAB1, STRN4, SUPT5H, TBCB, TTYH1, TWF2, TYK2, UBA52, UBR4, UPF1, VASP, YJU2, ZFP14, ZNF160, ZNF317, ZNF835
